Paper: PMC3806835
Gene lists read by software from the paper's tables and supplementary files (Rummagene). Names were converted to human gene symbols, whatever the organism studied; row order is not kept.

Column: pone.0078585.s001.docx-0-gene_abrevation
Caption: of each transcript. Details of microarray experiment were presented in online supplemental file – **Appendix S1**  Detailed description of microarray evaluation, tables S1-S8, figures S1-S10. (DOCX)  Click here for additional data file
Genes (98): ABCD2 AK5 AKT3 ANKRD18B B4GALT5 BTN3A2 BTN3A3 CABLES1 CCR7 CD2 CD24 CD28 CD3E CD3G CD4 CD40LG CD5 CD6 CD96 CFAP97 CHI3L2 CHMP7 CRTAM CTSO CYP2U1 DHRS4 DHRS4L2 EDAR ERVH48-1 FBN1 FREM1 GADD45A GALNT6 GALT GCSAM GIMAP1 GRB10 GTPBP8 ICOS IFT38 IGF2BP1 IL1R2 ITGA9 KCNK5 KCNMB1 LDLRAP1 LIN28B LPXN LRRN3 LY9 MAN1C1 MBOAT2 MCUB MORC4 MPO MSANTD2 MTERF4 NECAP2 NOG NTNG2 PCED1B PELO PI4K2A PID1 PITPNC1 PLAAT4 PLXDC1 PNPO PPFIBP2 PRKX PTGFRN RCAN3 RETREG1 RGL4 RIOX2 RNF125 RWDD2A SEPTIN1 SH2D1A SIRPG SKAP1 SLC22A14 SLC28A3 SLC30A4 SPON1 SYNJ2BP TBC1D31 TBC1D4 TCF7 TMEM204 TMEM44 TRABD2A TRAF3IP3 TULP3 UBASH3A VSIG1 ZNF30 ZNF91

Column: pone.0078585.s001.docx-1-gene_abrevation
Genes (90): ABCD2 ADORA3 AK5 BCL11B BTN3A3 CCNI2 CD2 CD200R1 CD247 CD27 CD28 CD3D CD3E CD3G CD40LG CD6 CD96 CLEC2B CTSO DACT1 DPP4 DSC1 EDAR ERVH48-1 FRRS1 GABRE GATA3 GCSAM GIMAP7 GNPNAT1 GPA33 HOOK1 HOXB2 ICOS IFT38 IGF2BP1 IL7R INKA1 INPP5A IRS2 ITK ITM2A KDSR KEL KLHL3 LEF1 LEPROTL1 LRRC32 LRRN3 LY6G6D LZTFL1 MGAT4A MLLT3 MORC4 NDST1 NOG OXCT1 PCED1B PELO RASGRP1 RCAN3 RETREG1 RIPOR3 SAMD3 SDAD1 SERPINE1 SETMAR SH2D1A SIRPG SKAP1 SLAIN1 SLC11A1 SPON1 ST14 TBC1D31 TC2N TESPA1 THBS1 THEMIS TIMP3 TMEM163 TMEM204 TMEM263 TOMM70 TRABD2A TRAT1 UBASH3A VSIG1 ZNF569 ZNF658

Column: pone.0078585.s001.docx-2-gene_abrevation
Genes (96): ACSL1 ADGRG3 AK5 ALDH5A1 ARAP3 AXIN2 B4GALT5 BASP1 BMX C1RL CA4 CD177 CD3E CD40LG CD6 CEACAM3 CEACAM4 CEP68 CHI3L2 CKAP4 CMTM2 CSF2RA CSF2RB CYP2U1 DAPK2 DENND3 DGAT2 DHRS3 DYSF EPHX2 FCAR FLOT2 FOSL2 FPR2 FUT7 GCA GCSAM GPR141 GYG1 HLX IGF2BP1 IRAG1 ITGAM KL LBH LIN7A LRRC2 LZTFL1 MAN1C1 MCEMP1 MGAM MMP25 MMP9 MTARC1 MXD1 MYO1F NADK NAT10 NOG NOL6 NQO2 NR6A1 PADI2 PDCD11 PDLIM7 PKIA PPP1R3B PRKCD PTAFR PYGL RCAN3 RGL4 RNF24 ROPN1L S100A12 S100A8 SIGLEC5 SIRPA SLC25A38 SLC26A8 SLC2A3 ST6GALNAC2 STX3 TESPA1 TIMP3 TMEM204 TPD52L2 TRABD2A UBASH3A UBE2C VNN2 WIPI1 ZBTB34 ZBTB5 ZNF30 ZNF550

Column: pone.0078585.s001.docx-3-Gene_symbol
Genes (172): AAAS AADACL3 ACR ADAP2 ADORA3 ANTXRL AP1S2 AQP1 AREG ARFGAP1 ARHGEF10L ASPM ATAD5 ATMIN B3GALNT1 B3GNT2 BBS1 BLM BNIP1 BUB1 C2orf42 C4orf50 C8orf33 CASP1 CCDC150 CCDC197 CD300LB CD86 CFH CHCHD4 CHEK1 CHMP4A CKS1B CX3CR1 CYFIP1 CYP2S1 DDO DEPDC1 DHX40 DPYSL2 DRC2 ELOF1 EML3 EML6 ERCC6L FANCL FEM1A FREM1 GNAO1 GSDME GTSE1 GTSF1L HCCS HJURP HNMT HTR1F IFT43 IFT46 IGFLR1 IL33R KCNMB4 KCTD12 KCTD6 KIF14 KIF18B KIF24 KIT KLF4 KNL1 LBP LOXHD1 LY86 MCM4 MED11 MELK MKI67 MTFR2 MTRES1 MYCL MYH10 NAGK NAXE NNMT NOSIP NPR3 NR0B2 NSD2 NSMCE1 NUF2 OR2M4 OR52W1 OR6N2 OR6Q1 PANK4 PCNA PFDN1 PHLDB1 PKP4 PLXND1 PMFBP1 POU2F2 POU5F1 PREX2 PRICKLE2 PRR3 PTPN1 PTPRS PTRH2 RAB25 RANBP3 RARG RASA4 RASSF4 RGS13 RLN2 RPF2 RPP38 RPS10 RPS6KA4 RRM2 SERPINF1 SETD6 SKA1 SLC12A7 SLC22A14 SLC25A19 SLC29A3 SLC7A11 SLC7A4 SLC7A6OS SLFN13 SPAG5 SRD5A3 SSTR3 ST6GALNAC1 SYNE2 THBS1 THNSL2 THTPA TIMM9 TMCO6 TMEM116 TNFSF12-TNFSF13 TPPP3 TRAIP TRH TTC9C TTK UBQLNL UBXN11 ULK3 VLDLR VPS35L WDR73 WEE1 WSB1 XCL1 XRCC2 ZBTB3 ZNF135 ZNF2 ZNF223 ZNF233 ZNF239 ZNF276 ZNF322 ZNF385A ZNF557 ZNF561 ZNF565 ZNF766 ZNF846

Column: pone.0078585.s001.docx-4-Gene_symbol
Genes (13): CLCN4 CLIP2 CPT1A CYP1B1 FAH GPR55 HDAC5 IL32 LMNA MFSD2B PKHD1L1 SERPINE1 TCAF2

Column: pone.0078585.s001.docx-5-Gene_symbol
Genes (119): ACSL6 ACSS3 ACTL7B ARL17A ASCC1 BIRC5 BIVM C1S CA8 CA9 CCDC126 CDH23 CH25H CHRFAM7A CORIN DAND5 DDI2 DEPDC7 DHRS7 DIP2C DNAJC9 DNTTIP1 ELL3 EME1 EPB41 ETFBKMT FEM1C FGF23 GLB1L3 GYPC HLA-DQB2 HMGB3 HPN HTR1D IBA57 IGSF3 IL31 INSC KCTD4 KIF25 KLF5 KLHDC4 KLHL40 KRT15 KRT73 KRT85 KRTAP1-3 KRTAP1-5 KRTAP21-1 KRTAP23-1 KRTAP4-2 KRTAP4-3 KRTAP5-2 LDB2 LMNB1 LNX2 LRP3 LRRN1 MARCKS MYOG NALCN NAT16 NBN NKD1 NR0B2 NT5C3B OR1G1 OR2T27 OR51V1 OR52W1 OR6V1 PDZD9 PIM3 PISD PLEKHG4 PLTP PRND PRPF40B PSMF1 RANBP10 RHBG RILPL2 RNF130 SCRT1 SCUBE3 SHISA3 SLC26A6 SLC34A1 SLC52A1 SLC7A4 SLC9A4 SPPL2A SPRR3 SPSB1 STN1 SULT1A1 TAF6L TBL1Y TERF2IP TEX19 TIAM2 TIGD1 TIPARP TM9SF2 TMEM132A TTYH1 UBB UBE2O VIM VN1R3 VSIG10L WBP1L ZFP69 ZNF440 ZNF506 ZNF605 ZNF664 ZNF680 ZNF791

Column: pone.0078585.s001.docx-6-gene_abreviation
Genes (26): BUB1 BUB1B CCNA2 CCNB2 CCNE2 CDC25A CDC25C CDC45 CDC6 CDK1 CHEK1 E2F3 ESPL1 GADD45A GADD45G MCM2 MCM4 ORC1 ORC6 PCNA PKMYT1 PLK1 PTTG2 TTK WEE1 YWHAH

Column: pone.0078585.s001.docx-7-TP53
Genes (6): ANAPC5 CDC16 CDC25B MYC ORC5 TGFB2

Column: pone.0078585.s001.docx-8-ABL1
Genes (89): ANAPC1 ANAPC10 ANAPC11 ANAPC13 ANAPC2 ANAPC4 ANAPC7 ATM ATR BUB3 CCNA1 CCNB1 CCNB3 CCND1 CCND2 CCND3 CCNE1 CCNH CDC14A CDC14B CDC20 CDC23 CDC26 CDC27 CDC7 CDK2 CDK4 CDK6 CDK7 CDKN1A CDKN1B CDKN1C CDKN2A CDKN2B CDKN2C CDKN2D CHEK2 CREBBP CUL1 DBF4 E2F1 E2F2 E2F4 E2F5 EP300 FZR1 GADD45B GSK3B HDAC1 HDAC2 MAD1L1 MAD2L1 MAD2L2 MCM3 MCM5 MCM6 MCM7 MDM2 ORC2 ORC3 ORC4 PRKDC PTTG1 RAD21 RB1 RBL1 RBL2 RBX1 SFN SKP1 SKP2 SMAD2 SMAD3 SMAD4 SMC1A SMC1B SMC3 STAG1 STAG2 TFDP1 TFDP2 TGFB1 TGFB3 YWHAB YWHAE YWHAG YWHAQ YWHAZ ZBTB17

Column: pone.0078585.s001.docx-9-Unnamed_0
Genes (31): AKT2 AKT3 CARD11 CD247 CD28 CD3D CD3E CD3G CD4 CD40LG CD8A CD8B GRAP2 ICOS IFNG IKBKB ITK LAT LCK MALT1 MAP3K14 NFATC2 NFKBIE PIK3R2 PIK3R3 PLCG1 PPP3CC PRKCQ RASGRP1 RELA ZAP70

Column: pone.0078585.s001.docx-10-Unnamed_0
Genes (10): MAP3K8 MAPK1 MAPK12 MAPK14 PIK3CB PIK3CG RAF1 SOS2 TEC VAV3

Column: pone.0078585.s001.docx-11-Unnamed_0
Genes (64): AKT1 BCL10 CBL CBLB CBLC CDC42 CDK4 CHP2 CHUK CSF2 CTLA4 DLG1 FOS GRB2 GSK3B HRAS IKBKG IL10 IL2 IL4 IL5 JUN KRAS LCP2 MAP2K1 MAP2K2 MAP2K7 MAP3K7 MAPK11 MAPK13 MAPK3 MAPK9 NCK1 NCK2 NFAT5 NFATC1 NFATC3 NFATC4 NFKB1 NFKBIA NFKBIB NRAS PAK1 PAK2 PAK3 PAK4 PAK5 PAK6 PDCD1 PDK1 PIK3CA PIK3CD PIK3R1 PIK3R5 PPP3CA PPP3CB PPP3R2 PTPN6 PTPRC RHOA SOS1 TNF VAV1 VAV2
